Paper: PMC5963055 (part 2 of 2)
Source: Rummagene, which extracts columns of genes from supplementary tables. Genes are given as human symbols even where the study used another organism, and not in the table's order.

Column: Table_1.XLSX-PA-N182-Unnamed_2
Caption: Of these, 222 were common host proteins shared by PA-N155 and PA-N182 (Supplementary Tables **S1**)  Click here for additional data file
Genes (2242): NDUFS2, BRINP2, PRKAG1, SLC7A6, ALG8, DDX18, HPCAL1, ITCH, CSNK2B, PEX13, RAD50, PSMA5, IL21R, FDPS, RPS19BP1, MAGT1, RAB30, FUBP1, PIAS1, CD151, NSMAF, ZC3HC1, LINS1, NUP62, DDX19B, SAMM50, MGST1, CTBP1, SLC38A7, CSNK1G1, NOP58, PRKX, CTNNA1, GEMIN5, FHL3, SLC25A1, ST3GAL5, MT-CO2, ABRAXAS2, MTOR, MED18, IGF2BP1, IFT122, SLC22A15, SLC35B2, MICU1, DHX38, BLTP2, ECI2, GMPPB, CEP55, ATAD3A, RPS20, GSDMA, KDELR3, RFC2, PSMB5, TENT4B, PSMC1, HPS6, CLIC4, DNAJC3, AUP1, COMMD3, SMC6, DHX36, MRPS11, CDC7, NAA40, NUP133, LAMTOR1, PIK3C3, AGPS, SLC67A2, RPAP3, WLS, RIPK2, PHF2, PLEKHH2, GEMIN4, INTS12, FZD2, DYNC2LI1, PLXNA1, TIMM50, INTS14, RNF123, MCEE, SMAD3, DCTN3, DENND2B, ANAPC10, MRPS25, RAD54B, GLYCTK, GTPBP8, NDUFA11, AKT1, RAB43, PDCD6IP, SLC25A3, IMP4, TMEM41B, IGF2BP3, SMARCC1, NSUN4, UCKL1, DHRS7B, PAPOLA, AP2B1, PKP4, PDPR, MTHFD1, C1GALT1, PLRG1, MTPAP, TAF9, DNAJB2, ITGA4, VWA8, HDAC2, NPEPPS, DNAJC7, ACOX3, NUP153, IFT140, MLH1, IFITM3, DCPS, NUMA1, COG3, HTT, EHD3, BUD31, SLC27A4, SHC1, FEN1, PLEKHG1, DNAJC11, SLC25A38, MAP3K5, GRB2, CAPZA1, BRAT1, UBE4B, ACTL6A, TMEM214, ASF1A, TMEM97, PDIA4, USP7, RPL21, UBE2L3, LRRK1, SEL1L, PDLIM7, KIF18A, OSBP, ITGAV, HSD17B11, RPS15A, ATP6AP2, UCK1, LIPA, DMXL1, EIF4A3, PTP4A1, DDX17, EPB41, DHCR24, RFTN1, DDB1, PURG, HEATR3, TMEM68, GARNL3, NFKB1, WAPL, SOAT1, ITIH3, PDCD1, SMARCD2, PLCG1, EIF3A, KIF5B, CFL2, SPHK1, SLC29A3, SLC25A28, VPS41, ATP23, MAU2, TMEM87A, KDSR, PTPRN2, BBS5, DARS1, CLP1, THOC2, ATL2, PIK3CB, GSK3B, ITGA9, MCOLN1, GLO1, WFS1, SKIC8, ANTXR2, TMTC4, SLC25A5, KIF20A, PFKL, MTMR12, CISD2, UCHL5, ITPRIP, WDR81, PSMG3, NBN, UBE2I, TIMM17A, GABARAPL1, NUS1, TOMM70, UEVLD, PDPK1, TRIP13, ITGA6, MTG1, VIPAS39, DNAJA4, BYSL, STRAP, OSMR, ADNP, HS1BP3, TRMT1L, SLC38A1, DSTYK, HMBS, SMG1, PFKFB3, YIPF5, ZDHHC17, DAGLB, SSRP1, RAPGEF1, ENDOD1, ADCY2, SPCS2, LIMS1, TTC28, MLF2, HSPA12A, SLC12A9, RAP2A, NAE1, PXMP4, CHP1, SLC25A26, PPP2R2D, DERA, HECA, YARS2, SLC25A17, ARV1, MRTO4, CYRIA, LARS2, APOO, EPB41L4A, UGDH, MSH3, INPP4A, SLC4A2, PHKB, NSA2, CHST6, CPSF4, ERLIN1, RARS2, AP2M1, LCLAT1, SUOX, NCDN, ATPAF2, SLC12A4, TOR1B, GPN3, NUP160, UBXN6, PDS5A, SREBF2, NUP50, FBXL15, RPF2, TRPM7, PTPN2, AP3M1, CCN2, PRKAG2, ACSL5, GALNT1, INTS1, GPR75, PARVA, BCL7A, MRPL46, RBM45, PSMB2, RPL18A, GNAO1, KIF23, LARP6, XPOT, LAMTOR3, YWHAH, BCCIP, SH3PXD2A, THBS3, SCD, DES, CENPN, GLUD1, NTN3, WDR26, MTBP, NIP7, FLVCR1, KDELR2, SYNGR1, CLEC16A, ACAP3, PRKCD, CEBPZ, USO1, SAP130, ALDH2, DCAF13, GFPT2, EMC3, DOCK7, PTK7, KDM3B, ARL5B, PLCD3, AMFR, RRP8, OTULINL, PSMC3, FRMD1, RAD54L2, RUFY1, DCP2, MTMR1, RAP1GDS1, B4GALT7, CRNKL1, RER1, EXOC1, TRAP1, DDX47, XPO1, YWHAE, ARF1, NRP1, RNF121, GLT8D2, ELOVL5, PSMD5, NAA20, INF2, SLC25A12, UGT2A3, NPAT, TUSC2, PRKAB1, GCC2, ACSL3, BAZ1A, PDIA6, UTP4, STX17, ATP1A1, OTUB1, SLC9A6, SCAMP4, SLC35E3, EIF3I, SF3B6, REL, RPS6KB1, LTN1, AKR7A2, NCAPG, TRIO, HP1BP3, ATP5F1B, SLC16A3, PECR, ANKRD27, SLC38A10, VPS29, RAB8A, AP3S1, NUDC, ARMC8, TUBGCP5, HNRNPU, GPS1, BRCA1, POLE2, EIF2B2, EED, PCID2, LYST, MEAK7, REEP5, FSTL3, BTAF1, AGPAT5, CSTB, SEC31B, DOCK11, CNOT2, TMEM63A, GFPT1, RNGTT, NSUN2, PCDHGC3, NDUFA8, NUP35, CPSF3, WDR6, NUP155, WDR82, NGLY1, G6PC3, WDR19, RSL1D1, SYNE2, DPYSL3, UTRN, ARID1B, ERG, COMMD10, ERGIC1, POLRMT, DEF8, GPN1, RRN3, NUP98, IRS1, SLC35B1, TTC21B, HSPA4L, ENPP3, RNPS1, FNDC3B, PFDN2, STAT3, RPS12, TIMCC, NPR2, PRDX6, NHP2, TBCK, UPF2, DNAJB12, GPC4, PDLIM5, DPH6, NDC80, KIF5C, NAPB, DHRS7, PSMB3, DCLK2, AHSA1, LRRC28, TOP2A, SMC1A, FRYL, GSTK1, NUF2, SLC7A5, TBC1D8B, ARL4C, CUL4A, INTS2, LIMK2, ICMT, MCTS1, TRIM33, NDUFB10, PRLHR, UFD1, MTO1, MON2, IFT172, ILKAP, PCCA, ASPG, HADH, UBIAD1, SFXN2, TES, ATP5PO, ERCC6L, PGRMC2, LMNB1, VMA21, SPRYD7, SLC25A4, SH3GL2, EIF1AY, CIAO2B, POGZ, VPS26A, TARDBP, PSMA6, SMARCAL1, SLC25A39, EPHA2, FLCN, NXN, DNAJB6, KIRREL1, EIF5A2, UBAP2L, MFN2, KTN1, RAB10, EMC6, BCKDHB, CCDC61, LPCAT2, SF3B1, ABCC1, CNOT6L, CHSY1, SDF2, SLC66A1, CDC37, DLAT, GAS2L3, PACS1, ATG7, HSPA14, RPS13, DUSP10, LMBRD1, FADS1, LEMD3, ZNF512, EXOC2, MYO9B, ACTRT2, ATP9B, VGLL3, RPRD2, PSMA3, GNAS, UBE3D, LLGL2, TBC1D15, RIDA, SGSM3, UTP15, DENND4A, RAB7A, PHB1, LSG1, STX18, MYOF, PSMD10, RNASEH2B, ALDH9A1, RPLP0, PLXNB2, GRSF1, COPS4, FYN, VAMP7, MTX2, ABCB6, ATP5MK, EXOSC3, TMCO4, PPP6C, EIF5B, PIK3R4, FADS2, OGA, MCCC1, CSNK2A1, C2CD5, ARPC2, RAD51, ATP5MG, SLC16A2, HECTD3, ACADS, SEC23A, ZFC3H1, ABCF2, RPTOR, ERBB2, KIF2A, CTSC, RPRD1A, VPS45, FAR1, FN3KRP, RPP38, APBB1, VAV2, MRPS9, CAVIN2, SQSTM1, LIMS2, VPS4A, FDFT1, GLYR1, CAD, STOX2, USP54, TRPC4AP, SLC38A2, LRPPRC, MAP2K6, WDR7, HSD17B4, NEK6, SRPX2, EIF3L, RNF185, PDK3, METTL23, QSOX1, RAB18, DNAJB14, CNP, DDX49, CKAP5, ALG3, LIG3, RRP1B, NTAQ1, DHX37, WASHC4, KCMF1, HMOX1, SLC25A51, AP1S2, RASA2, NUDT1, SEC11C, EXOSC8, KPNA2, CACNA1S, TUBGCP2, TARS2, PPP1CB, MDFIC, PSMF1, METTL13, GNA12, TRMT10C, PDK1, RSU1, BAG2, RPRD1B, LIPT1, CDK7, UMPS, U2AF1, ATP5F1C, METTL21A, SEC24C, SSR1, TMEM62, BMP1, USP12, MRPL44, DNAJA3, MGST3, NIF3L1, STOML1, HSD17B7, DUSP5, TLK1, BNIP2, WDR48, TCTN2, COPE, DCAF1, GOLGA7, SLC25A37, SLC25A42, SELENOT, LDHB, ORMDL2, SNAP23, COPS3, RASAL2, F2R, SMARCE1, RASGRP1, GPX8, STARD3NL, ITM2A, NR2F2, SLC25A21, MED1, DPH2, MMP2, DOK5, FAR2, PRRC1, MT-CO1, DHX15, MED24, RAB29, MYO1E, TMEM129, RAB28, DIS3, SKA2, SLC39A6, VDAC2, BRI3BP, PTCD3, HEATR5B, MET, FIG4, RABL2B, BZW2, ARHGAP31, ABCE1, TPR, GPR158, IL12RB1, CHORDC1, TUBGCP3, VPS13A, LZTS2, ORC4, RPS21, NADSYN1, MED23, CCM2, FASTKD4, ATP1B1, SEC22A, THOC3, RAD51B, PSMC5, TMX2, PGM1, ZNF644, MED17, ATP2C1, MFSD6, EPB41L1, COXFA4, RFC1, ZNFX1, SPRY1, ARMC3, USP4, PIGQ, C2CD2L, COL6A2, TOR1A, UBE2M, PLEKHM3, IPO7, HNRNPM, TRAM1, DENND3, FAM185A, MPV17L2, MIPEP, FARSB, SULT1E1, CISD1, MYO3B, CTPS2, GTPBP4, HIP1, NAMPT, EMC1, LONP1, TMEM131, UCK2, PPME1, SCNN1D, PRKD1, ARHGAP19, CASP3, POP4, GLRB, RBFOX2, CLPX, CEP112, FUBP3, DPM1, ANKZF1, PRDX3, USP33, MRPS31, SHMT1, TACC3, RHOT1, TUBGCP4, MCUR1, NCSTN, SLC2A13, WARS1, ARL16, NUBP1, NUP205, DOCK1, ORC1, RIPPLY2, MGMT, CDKAL1, HEMK1, DCTN5, STAG2, FOXK2, RRP12, RPN1, SMCHD1, TPT1, TNPO1, SFXN4, ARFGAP2, RMND1, ANAPC7, PIGT, NBAS, KIF13B, MTCL1, NCAPD3, FANCI, HAND2, RIT1, SNTB2, DEAF1, FARS2, PIK3C2A, TMEM63B, DNAJC18, DYNC1LI1, MMAA, ACVR1, ARMC6, ZNF451, TBCD, GEMIN2, MCM2, NOB1, FBXO21, L2HGDH, MYD88, CENPO, NRK, COQ10B, MOB1B, ZNF687, RUNDC3B, SLC25A24, ARNT, LARP4, EZH2, SEC11A, PUS7, RBMS1, DHX40, ATP2B4, NDUFS7, STK11IP, SLC46A1, CHD9, ATP5PB, NOM1, NVL, DHX30, ULK3, TRPC3, RTEL1, GMEB1, POP5, PGM3, MBD3, MT-ND2, NDUFA5, COPG1, SRPRB, NISCH, SLC25A22, PDHA1, MRPS27, NSF, DAP3, RBM26, NARS1, FPGS, CASD1, PALLD, HSD17B10, DENND6A, COL6A3, ELMO2, MCRS1, ACOT11, HACE1, API5, CDH2, ATG3, RETSAT, PSMA7, SNX3, CCZ1, RAB11B, GHDC, VPS35, ARCN1, UPRT, CRY1, AP1M1, SELENOK, XPO6, POLR2B, ACSF3, RPS8, VAT1L, HACD3, CLASP2, PTPN14, PRRX2, RPS6, SLC35E1, CSK, TMUB1, CAPG, SLC29A1, LDLR, DECR1, MED20, MED12, LMF2, PLEKHB1, CTNNB1, RAPGEF6, FASN, IPO5, DNA2, WEE1, NUDT21, MLST8, VPS13B, SYNC, DENND10, PLAA, TIA1, ORC2, TYK2, LUZP1, NR3C1, DYNC1H1, HELLS, SLC33A1, ABCF3, PHB2, PDE6D, ERCC6, HECTD1, HNRNPAB, COLEC10, AP3B1, HK1, TLN1, WDR13, CDC34, OSTC, PWWP2B, CDH13, CHEK1, SMURF2, EIF3M, RLF, EI24, CAMSAP2, CSRP1, CNOT7, CHD1L, ECPAS, BIRC6, FBXO3, SMC4, TMEM115, SOS2, STK24, COMMD4, CTPS1, CRTAP, POLR2L, DDX6, PIGU, RAB5A, TSEN2, SPTBN1, CDK9, AFG3L2, GPAT4, RAB21, MDH2, CYFIP1, PIGS, KLHL11, FXYD6, ACAT2, GFOD2, ATM, CARHSP1, MTG2, TMEM263, METTL27, TMEM131L, PRSS55, SEL1L3, TVP23B, RPUSD4, RAD21, NPM1, COX4I1, PREP, HERC1, ELMO1, GOLPH3, HDAC1, RBX1, MOCS3, DNAAF5, RIC8A, ACTN1, AP4S1, EPG5, GNL3, ARF6, ZNF654, TMEM126A, DMAP1, CWF19L1, PGAM5, NEDD4, RGS14, YARS1, SEC31A, LARP4B, ORAI1, MPC2, HUS1, GPR107, RFX2, SLC11A2, SLC37A4, GMDS, AIFM1, SUCLG1, SEC61A1, PRKAA1, MARF1, TEX264, SGCD, CPT1A, MCM5, SACS, POLR2C, SBNO1, NSUN6, MCUB, SMC2, UFM1, VPS51, UPF3B, LNPK, EXOC4, FBXL18, SEC61A2, WAC, ALG2, MT-ATP8, TRIM3, ARFGEF1, CPSF2, GJA8, LRP1, MCM3, S100A6, PTPN1, MRPS18C, PARN, GET1, AGPAT3, TMEM164, MARCKS, LIG1, VAV3, USP37, WWC3, BABAM2, PDHB, PSEN2, PURB, SLC38A9, FANCD2, KDM6A, ARL11, TANC1, CIAO1, SLC19A1, ATP1A3, VPS8, SACM1L, KIDINS220, HYCC1, UBE3A, XPR1, SKP1, EMC8, KPNB1, CAP1, KRT3, CEPT1, MRPL14, ZNF407, MAP4, ANKMY2, PDXDC1, NRBP1, TSC2, ICE1, XPO5, SDHC, CHD4, NKIRAS2, FAP, MCM3AP, DEF6, HOMER3, USP5, SLC39A10, PPM1F, PXDN, PSMD2, CLIP2, RAF1, IMPA1, BSN, LPAR1, GNA13, RHOJ, PPM1M, LRRC41, HIF1AN, PARP14, RBM14, POLR1F, ZSWIM6, MARK1, GPR155, CAPN2, AP3M2, ARL6IP1, HIP1R, DUT, PTDSS2, HSDL1, ZFYVE19, ERAP1, BLM, FAT1, SDAD1, ALB, TBC1D5, DPAGT1, RRM1, RRAS2, TNS1, NAP1L1, DPF2, LMBRD2, TOPBP1, PRPF8, SMARCB1, URB2, SGK3, NUP88, RNH1, NUDT12, FXR1, CTDP1, NRAS, MAP4K4, BRIP1, RETREG2, FYTTD1, ELP3, ZDHHC21, PTHLH, SHC4, CNOT1, RDH12, RAE1, MRPL47, TIMMDC1, DDOST, DSE, TRIM62, ITGB5, NAV1, TRMT44, GALNT16, AP3S2, ABCA3, CASP8, SFXN5, DDB2, POLR1C, POLR2H, MBNL3, GPAM, OSBPL11, ADAMTSL3, CHD5, SFXN3, SEC22B, SLC66A3, TRRAP, WDR75, SIPA1L1, RBM22, CRKL, PRKACB, CACYBP, GLS, PELO, ARL8B, CAPN6, KATNB1, MMS22L, XPO4, PCNX1, SRD5A3, SPPL2A, SENP5, GBF1, ATG4A, ARL9, SQLE, SNRPA1, NDUFA9, PAAF1, RAB1A, MDN1, C1S, NME4, EIF6, MIB2, TMEM53, MAPK10, TAF5L, SLC15A4, FLII, VPS39, TAPT1, KCNA10, DYNC2H1, TRAPPC4, WDR37, CYTH1, SNAP29, NOA1, WDFY3, DTWD2, UBE3C, SFXN1, TSR1, MIOS, DRG1, HNRNPK, TRAPPC8, IPO8, YIPF1, YRDC, SLC25A33, ABCD2, PROS1, RIOK2, ACOT7, PHLDA2, THADA, SPATA20, UGCG, REEP3, HSPB1, RFC5, FOXM1, THBD, GATAD2B, NOL9, PPCS, GALK2, KHSRP, TMX3, AMPD2, ATL1, PCNA, TMEM165, ACACA, TTI2, AURKA, ATP2A2, PPEF1, UGGT1, MSH2, HDLBP, AQR, MVP, PSMB1, SCFD1, FITM2, SUGT1, SMG8, POLR3A, RCL1, ARID3A, BZW1, TIMP2, TTI1, CCN1, TNFSF10, PUM1, NCKAP1, TGFBRAP1, COX15, STEAP4, NME7, POLR2I, TLR5, IPO13, CDK5RAP1, HTRA1, CDS2, SERPINB6, SSR3, TMTC3, ARL1, NONO, SBDS, OSGEPL1, TM2D3, PSEN1, EIF3B, DTYMK, PARVB, ALG5, NDUFS3, TMEM38B, ARID1A, IL1RN, CDK2, OXCT1, TAMM41, FAAP100, TECR, IQGAP2, PSMB4, ISCU, PIK3R2, MAP1B, AHR, MRPS5, EIF2AK2, INTS3, NCAPD2, MAT1A, HPGDS, PREB, CRYM, SH3PXD2B, FBXO6, TMEM120B, NKAIN1, TRMU, SEC63, PDS5B, STK4, VAC14, KNTC1, FBXL8, INTS8, MBTPS1, NT5C1B, MRM3, DDX24, FERMT2, FASTKD5, CAMK2G, INVS, MFSD11, STRN3, EIF4G3, SLC6A9, OSBPL5, SEC61B, COPS5, TARBP1, IFIH1, ACP1, PSMC6, SNRPB, SLC25A25, TNPO3, MAD1L1, AFAP1L2, DGCR8, RTN4, SERHL2, GCLM, SMARCAD1, IQGAP1, TTC29, FRRS1, VPS54, CDCA7L, ACLY, MT-ND1, FHIP2A, NUP54, PTPMT1, ANKLE2, FICD, CNOT8, MRPL20, VPS11, SUFU, HDDC2, MRPS34, ERN1, USP14, ITPR1, SNRPD3, PIGK, PAM, HERPUD2, RABGGTB, TMEM167B, CUL1, ZWILCH, RPS6KA5, SAMHD1, CAMK2A, SLC60A2, ARMC1, HNRNPA0, TRIT1, PSMA2, MCU, BPNT2, RABGAP1, ALG12, SPCS3, NANS, UBE2D2, PNO1, ITPR2, KIF18B, POP1, ACAD8, CARMIL1, CHCHD3, GPD2, TOP3A, PRELP, EDC4, LSM1, DCTN4, VPS53, FN1, DOLPP1, RAD51D, AIMP1, PSMD4, CLN8, TMTC2, ERH, PTEN, MPP1, COL12A1, IDH2, MYO9A, ATG5, MYH15, ALG1, PDCD6, POLD2, DYNC2I2, CSNK1E, SLC25A20, SNX13, NDUFB5, DERL1, CHCHD4, SLC20A2, P3H1, PTRH2, ERCC4, RPP14, UBFD1, PLOD2, PTP4A3, FASTKD2, TMEM43, HSD17B12, RPN2, PANK4, HK2, SARM1, NUP188, NDUFA7, SMARCA1, RACK1, RBBP4, RABL3, FASTKD3, AAMP, DUSP16, DNAJA1, PUS1, USP10, LGMN, GMPPA, MMP14, SENP1, M6PR, PSMD14, HERC2, CDK18, TTC27, THAP12, FBXO7, TMEM209, LRRC58, UNC50, ANTXRL, KMT2C, DOP1A, TBC1D31, BCAR1, CWC22, GMFB, CCNF, DHCR7, TMEM120A, CSNK1A1, RAB14, DENND5A, ZYG11B, CSNK1D, AKAP8L, GCN1, ANKRD17, UPF1, CDC42, POMT1, P4HA2, PPFIA1, SUCLA2, COG6, VPS18, PSMD13, INTS4, CA9, N4BP1, MOB4, ARVCF, MCM4, FARSA, PRDX4, RTN3, TMCO1, NUDCD2, RPP40, LGALS2, MBD4, NMT2, PRKAR1A, AFG2B, PDZRN3, INTS10, PRPF19, ABHD6, CDHR1, SMARCD1, P4HA3, EEF1D, DOP1B, SAMD4A, POLD3, RHOT2, HEATR6, GPX4, EIF3E, CCT2, NEK9, CAMK1, SMC3, RNF20, LMNB2, ATAD1, MADD, COIL, NUP93, MAP2K1, CYP21A2, CNN3, SCAPER, ECHDC3, AARSD1, TTC13, NDUFS5, CHPF2, CTTN, PISD, DNAJB9, RNPEP, TARS1, RPF1, RUVBL1, CHPF, GDAP2, RRBP1, IMMT, GSPT1, SNU13, STK16, TOR3A, ECI1, CAV1, NTPCR, RPP30, MRPL16, ERLIN2, EIF2AK4, DNM1, ESYT3, RPL27, CCDC47, FH, DDX1, CHMP7, TRMT2A, TNK2, SEC24B, PRODH, ZBTB21, SLC16A7, AREL1, SF3B3, TPH1, PWP2, STARD13, DHX33, RMI2, SHOC2, RPS3A, AK2, RAB5B, LAS1L, FAF2, G3BP1, SLK, TRAPPC3, NDC1, ZSWIM8, CD99, ASPSCR1, TMEM161A, DNM3, USP6NL, PSMC2, ACER3, EMC4, RACGAP1, USP30, PALD1, CCNYL1, YME1L1, GINS1, KDM1B, ZYX, LATS1, RPLP2, EFR3A, XRN1, XPO7, ARHGEF12, RUFY2, RNF2, WDR59, SLC12A7, ILK, RO60, EIF2S2, FAAH2, TMEM167A, HEATR5A, SMG5, ELOC, GORASP2, EXOC7, EMC2, MTX3, FBXL13, PSMD6, MMS19, PAK2, TRAPPC5, STRADA, EPB41L5, POLR2E, ARAP2, ZNF598, TMEM33, KNL1, DCTN1, YBX1, VPS36, MATR3, AACS, UBLCP1, ADCK1, MAP7D1, TP53RK, IL1RAP, ATP13A1, GYS2, IGF1R, SGCB, KDM3A, MAP2K3, ABCD4, POLA1, BID, SNX8, MEST, FILIP1, EIF3H, SLC39A11, MAPKAP1, DDX11, YTHDF2, PLEKHF1, MPDZ, CBX3, FMNL2, LRBA, EEA1, CYLD, PFKP, ITGA11, NCLN, USP32, GLIPR2, SRSF5, FAM91A1, RAB35, UBR5, GPX7, ACADSB, RALGAPA2, PI4KA, AP4E1, SKIC3, KCNK13, GULP1, AP1G1, ATP2A3, PPP2R5D, CEP170, ARL6IP5, LIMA1, SNRPD1, NANOS1, ABCC5, LRRK2, SLC25A46, B4GALT4, CDKN2A, EIF4G2, TGFB1, LMAN2, TMEM18, DDX10, BCL2L1, SLC30A6, TERF1, LPGAT1, PTPN23, RELCH, ABCD3, LRRC32, GAS1, NAB1, TBC1D24, VPS33A, INPP5F, CMPK1, DYM, CFAP20, CSPG4, SCYL2, SYS1, DDX31, HDAC3, PXYLP1, UBR3, TBL2, EVI5, OSBPL8, ELAVL1, SMTN, COQ8A, DYNLRB1, PRPF6, JMY, ABHD17A, MT-ND4L, ZNHIT6, SRSF1, CDC27, UNC45A, METTL16, EPRS1, DYNLL2, GNA11, ITPA, FLOT2, MT-ATP6, NPC1, DNAJB4, MOCS1, AIMP2, DDX28, MTHFD1L, FAT4, RAB6A, RAP1B, ABCC4, STAT6, SC5D, QSOX2, MAPRE2, LZTS1, FEM1B, MRPS30, FUNDC2, ORC3, LSM12, UBE2N, GPR137B, FCF1, ZW10, SUMO1, ELOVL6, ACTR6, CIAO3, SLC66A2, CIAO2A, SPTLC1, TOMM34, RPS24, RPL26L1, BOK, RFTN2, AP3D1, SIRAL1, SRPRA, ANKRD11, PTGR3, PES1, TBC1D7, VMP1, GLMN, PRPF39, KPNA4, ACAA1, SALL4, SCAMP3, USP9X, TEX10, FRMD6, UBL3, SLC35B3, SNRPF, TTK, TLCD1, RPS3, DIAPH3, EEF1A1, RRM2, ADH1A, LOXL1, MCMBP, ANLN, ANAPC5, NUP43, ARL3, CKAP4, GNAI2, MRPL1, NOC3L, PIGB, GCAT, HADHB, KRIT1, EXOSC9, ARFGEF2, NAA30, UBE2E3, MRPS22, PNPLA7, ELP1, PEX3, SNRPB2, SLC25A16, RPAP1, PTPN21, EIF2S3, INTS6, RALGAPB, PRKDC, SDF2L1, USP47, NOC2L, PSME3, FYCO1, IFT27, NAA15, PSMD11, EIF2B1, DCAF7, EEPD1, CTSZ, DNAJC16, NOP14, PABIR1, PCIF1, PSMD1, URI1, RALGAPA1, PRSS23, P4HA1, NUBP2, NEK7, NT5DC2, CLPTM1L, TSPO, RIN3, CTNND1, CANT1, RPS2, CLCN3, MAB21L2, ERGIC2, YEATS4, EIF5, MSMO1, SURF4, CNDP2, TMPRSS4, PTDSS1, SLC7A3, SIGMAR1, ATG4B, RASA4, MRPS12, SLC1A4, PTPN9, CYP20A1, XRN2, NDUFS1, IMMP1L, SLC20A1, PDHX, TMED10, YIPF4, POLDIP3, DNM1L, ZNF462, TRDMT1, UBE2D1, CLN6, SLC27A1, USP15, MRPS35, AMD1, DDX27, DENND2A, CERS5, KANSL2, MAP2K2, EXOC3, VPS13C, RBM19, EIF4E, LARS1, NIFK, MRPL42, YEATS2, EIF3D, PIWIL1, MMGT1, PTK2, SREBF1, SNX14, MTREX, MT-ND4, CDC16, HBS1L, RPS4X, DYNC1LI2, CLCN5, SNRNP40, SRBD1, THBS1, ZNF740, MYEF2, THUMPD1, CNOT9, NF1, PPTC7, USP34, DAAM2, FARP2, ACAA2, NIPSNAP3A, GLT8D1, CAMK2D, VDAC3, AKAP13, MRE11, INTS11, TRAM2, OGDH, GRB10, CCBE1, CCT5, POLR1A, TBK1, LARP1, SLC25A30, POR, RAB2A, TOP2B, STK17B, RPS6KA3, TIMM23, MSH6, ADRM1, COX11, MAP2K4, BECN1, MORC3, MRPL21, NAA25, CAPN9, GALK1, TRIM47, LPCAT3, RICTOR, PIKFYVE, ZNF639, STN1, MFGE8, METTL15, POLR1D, DRG2, DLD, KCTD10, AMMECR1, TM9SF3, SESTD1, NMD3, PGRMC1, GAPVD1, RAB33B, DCP1A, RBM33, TMEM38A, YTHDF1, LIMK1, RTTN, ATP2B1, VPS26C, MED14, TUBAL3, RGPD1, MCM6, SLC49A4, ORC5, HEATR1, MBD2, NOD1, FOXK1, ASMTL, SFPQ, LYPLA2, SLC5A3, MFN1, UBAC1, PLEKHM1, VPS33B, RAB9B, RAB3GAP2, HNRNPD, TMPO, TRADD, NPEPL1, ENTPD5, DNAJC13, HPRT1, SBNO2, FADD, NIPSNAP2, IST1, TRAPPC2L, IL17REL, FLNB, PSMG2, MRPS26, UBAC2, PYCR2, SMPD4, STIM2, AKT2, POLE, MAP3K4, DEGS1, ILF2, RTCA, PLEKHH3, MID1, DYRK1A, VKORC1L1, KSR1, RFC3, SMARCA5, EIF2B3, VPS4B, B3GNT9, SCPEP1, VTA1, CDC42BPB, VAPA, PARK7, TRIM37, TUBG1, EEF1E1, RIF1, UBA52, RUSC1, DNAJC10, HSDL2, CYRIB, DCHS1, TWF2, CAND1, ACOT8, CCT7, RINT1, RCC2, TRAPPC12, SUZ12, SSBP1, ECT2, POLR3B, NSUN5, NTN1, TBC1D9B, SEC24A, CDC123, EIF2S1, RB1, TMEM168, OSR1, MAD2L1, NAT10, SDR16C5, POLR1B, ERP44, PKD1, ZFX, SEC13, DOK2, AP4B1, WASHC5, MYO19, LDLRAP1, SEH1L, GNL2, ACADL, CLK1, CMTM7, HPS5, PLS3, OAT, CDC20, LPCAT1, IPO9, LBR, HM13, CSE1L, TPRKB, C2CD2, AVL9, ABCB7, EFR3B, AXIN2, NECAP1, APOOL, ATP6V1H, DNAJB11, ALDH6A1, NPM3, RABGAP1L, LRRC70

Column: Table_1.XLSX-PA-Unnamed_2
Caption: Of these, 222 were common host proteins shared by PA-N155 and PA-N182 (Supplementary Tables **S1**)  Click here for additional data file
Genes (1328): MORC3, C1QBP, DYM, RGPD1, CNOT9, MT-CO2, EED, PSMA5, MOCS3, POLE, TMEM33, PCNA, NCDN, SEC23A, CRTAP, ARL1, DNAJA1, ZC3HC1, KSR1, ARMC8, RPS4X, NUBP1, NDC80, CYRIB, NT5C1B, DNAJB12, FXR1, MCM4, ARL11, GSTK1, ATP6V1H, SRPRB, USP15, BDH1, INTS8, GFPT2, PDXDC1, PSMC2, SUCLA2, RTCA, TRIO, PRPF39, TRAM1, SLC66A2, RNF2, ACOT9, CERS5, GFPT1, DCPS, RPS2, MMS19, RPS11, NRK, B4GALT4, SLC25A26, POLE2, MLF2, BABAM2, MAPRE2, FBXO21, PLK1, G3BP1, CLPX, ABCF2, MT-ND1, AHSA1, ZYG11B, PTPN9, VAV2, S100A6, RPS24, USP10, CNOT1, UGGT1, RNF20, MSH2, RETSAT, SNRPD1, DDX18, RPS3A, PIK3CB, PNO1, RUFY1, ORC5, NUP54, SGCD, RPS20, EIF3E, IMP4, ALB, POLR2B, TMEM120A, YIPF4, RBM27, SUMO1, TBC1D5, PSMC1, KATNB1, SLC25A12, UTP15, TMEM43, ALG1, RBBP4, RIC8A, BAG2, RPS8, SLC25A20, SECISBP2, EIF2B1, SEC31A, LIMS1, RASA4, PSEN1, ZNFX1, ACOT8, HIP1R, SLC20A2, CCDC18, SMARCA1, TNPO3, SPATA20, UNC45A, PFKL, LRRC70, VTA1, AFG3L2, TARS2, HNRNPAB, ANKMY2, LMNB2, RNPEP, LSM12, LMNB1, RACK1, PIGK, RAP1GDS1, SIRAL1, SDR16C5, GSK3B, DEGS1, PES1, FITM2, TSR1, DHCR7, KIF5C, ANAPC7, SEC24A, GATAD2B, EXOC1, SLC25A21, TAMM41, ITPRIP, TRIM9, DNAJB14, FBXO7, RAB10, ARID1B, NUDT1, CSPG4, ELOVL5, TANC1, EXOC7, ATL1, CHP1, TMEM11, FAR2, EFR3B, MCMBP, HMOX1, RASA2, GPD2, DOCK1, AAMP, CHUK, RTN4, MAPKAP1, TMEM87A, RPF1, ACTL6A, HK2, SUZ12, TTC28, ATP5F1B, RBFOX2, KPNA3, PLOD2, HDDC2, FUBP3, USP7, ATP5MG, HDAC2, PRKACB, RBMS1, SAMHD1, MRE11, PIK3R2, NOD1, TUBGCP4, RRN3, RAB14, LMF2, NMT2, DDX47, VPS13C, GALK2, RINT1, MCM6, EIF3B, NEK9, TRMT10C, LPCAT1, DIS3, CSNK2A1, UBE3C, HMBS, P4HA2, KCMF1, AP2B1, CHMP7, PACS1, SFXN4, CD151, RFC3, MTHFD1L, GSPT1, RAD54B, MAP3K5, CDK18, MFGE8, ERCC6L, BRIP1, ABHD17A, USP4, TM9SF3, HPS5, PARVA, UCK2, PPME1, POLD3, YARS1, THADA, ZYX, COQ8A, ACADSB, FAT4, PPP2R5D, TPRKB, TBP, ASPSCR1, CLPTM1L, LARP1, TBC1D9B, PDS5B, GCC2, TRPC4AP, RTEL1, PRPF8, RPS6KA5, ARL4C, MAU2, MAT1A, G6PC3, AKT2, VDAC1, RUVBL1, CLIC4, NPEPPS, ERAP1, MTOR, SLC38A7, NADSYN1, SNU13, IDH2, IGF2BP3, RB1, LRRC58, ITGAV, ARCN1, ITGA11, MAB21L2, SFXN3, CNN3, NCKAP1, DNPEP, HK1, NAV1, FASTKD5, MCUR1, EIF3D, PI4KA, TOP2A, LZTS1, ATPAF2, MTG1, ERGIC2, CSNK1E, RHOT1, SMG5, RAPGEF1, SNX8, TMEM63B, PARN, SSR3, MATR3, SEC63, RRM2, RPS6, STK4, RFTN2, MYO9B, YARS2, MED17, SMARCAL1, CTPS1, GLMN, ATG4B, SEC61A2, PTPN2, OSGEPL1, DNAJB6, NOP58, PTGR3, CRNKL1, MCM3AP, TTI2, RPS6KB1, STAG2, SFXN1, PSMD4, SMARCE1, EIF4A3, PARP14, FLVCR1, UTRN, DDB1, CNOT6L, CRACDL, NBN, TRADD, NRP1, TUBG1, STK24, SMC3, HNRNPD, LDLR, PTK7, CEBPZ, WDR7, PSMF1, PSMA1, FAAP100, TMX3, MAGT1, RAD51, DNM1, HSPA12A, HEATR1, SYS1, INTS10, RABL2B, CLIP2, CIAO2B, NUP93, VPS33B, OSTC, TMEM120B, TMTC3, VPS39, TAF5L, VPS26A, PDXK, HADHB, FARSA, ACLY, PPFIA1, SLC38A2, ALG8, C2CD2L, ELAVL1, AKAP8L, MARCKS, SLC25A4, TUBGCP2, LONP1, PHB2, XPO7, RNGTT, RIF1, MED23, ATP5PB, CHD4, RO60, SLK, TMX2, PSMD10, TUBGCP3, DCP1A, DDX49, PYCR2, WEE1, DHX37, MCM5, AFDN, IMMT, DARS1, PRDX6, IGF1R, CAMK2D, IPO7, PSMD1, NAA25, BTAF1, PSMD14, SLC35B2, CNOT2, SOAT1, AP3M2, RPRD2, SLC25A13, AXIN2, RPAP1, EEF1D, MT-ND4, GHDC, KNTC1, HSPA4L, TAPT1, CCT2, DDX1, RPS15, CAMK2A, CAPN2, CSK, NDUFS2, NUP88, WDR81, DENND3, CTSC, KANSL2, CDC42EP1, SDF2L1, PDIA4, EMC4, YIPF5, NIF3L1, TRIT1, CDC42BPB, RPL27, PDCD6, CHEK1, ZNF326, TES, CCT5, NUP160, DCAF1, SLC35E3, PELO, APOO, ABCB7, STX17, DENND10, SLC35B1, THRAP3, ECT2, BZW1, AUP1, SRPRA, EIF4E, MYOF, SF3B1, CPSF2, GOLPH3, TIMMDC1, ATP2B4, SEC22B, ABCD4, COG3, SNRPD3, SLC27A4, HEATR5A, QPCTL, POMT1, RPL18A, YRDC, EMC1, NDUFS7, EMC2, NME4, WWP2, XPO5, CSE1L, POGLUT2, TMEM214, TMEM126A, NCLN, CMPK1, MAP2K3, SPRY1, DHX33, EPB41L1, IQGAP1, ARID1A, P4HA1, SURF4, UTP4, PXDN, RBM45, PEX13, CYP20A1, DYNC1LI1, FHL3, PSMA7, FH, DNAJC13, SCD, RABGGTB, RPAP3, RARS1, TLR5, ITGA6, ADRM1, BCL2L1, PDHX, ORC4, VPS35, SENP1, NDUFS3, LYPLA2, SRBD1, PSMD6, PDLIM7, SLC38A10, VMP1, FADS1, PKP4, KIF2B, SMARCA5, PRKDC, ERLIN2, EVPL, SUCLG1, NDUFB10, PSMB3, HNRNPM, FN1, MRM3, TTC27, RRM1, POLR2E, STRAP, CAND1, MCM3, HUS1, INTS1, METTL16, LARS2, TTK, TLN1, MYO19, NOB1, KHSRP, DYNC2LI1, CARS1, RPLP2, DIAPH3, HEATR6, MBD2, UCK1, RAB1A, DPF2, SLC25A17, KPNA4, FOXK1, SMARCD2, PSMC6, ZW10, CTSZ, DNAJA4, RAB33B, SH3PXD2A, RFTN1, TAP1, RPN2, WAPL, RPS15A, RNF121, IPO8, IPO9, EIF3I, TEX264, CRKL, TARBP1, AP3M1, PUS7, CKAP5, MYO1E, SKP1, SFXN2, HSD17B12, CCT7, LGMN, ABCC1, ARF1, IGF2BP1, PLS3, DHX15, LPCAT2, TOP3A, TBCD, UFL1, MCM2, CAPN6, PDS5A, GULP1, COPG1, SLC25A24, EPG5, NGLY1, APOOL, NSUN5, OSBPL5, DPM1, RUFY2, HYOU1, DCTN4, ERGIC1, ARF6, DERL1, MDH2, MCU, SSR1, DDOST, LRRK1, TRRAP, SMARCD1, HSD17B11, MRPS30, QSOX2, CUL1, NUMA1, FDPS, COXFA4, MMP14, NANOS1, DECR1, DHX38, GBF1, HPGDS, HOMER3, STIM2, AK2, GMPPB, NOM1, LONP2, DYNC1H1, PTHLH, RER1, LCLAT1, PPP2R2D, RAD50, ATP2A2, SLC25A25, YBX1, ABCE1, MPC2, EIF3A, TSC2, VPS26C, DENND4A, CDK2, ACADS, FANCI, BIRC6, UBA52, HECTD3, BNIP2, COL3A1, LIMA1, TAF9, NSF, POLR1E, NUP205, HNRNPA3, AP1M1, SACS, XPOT, SLC6A9, MFN2, PHKB, USP34, RPL26L1, KRT3, DDX46, TIMM23, BRIX1, RPLP0, ITPR2, RIN3, UCKL1, SMARCB1, CDC7, TBC1D15, GTPBP8, CHPF, SLC12A9, DNAJC10, FARSB, PDK3, NMD3, ALG5, MCUB, HSD17B7, VDAC3, ERP44, GPN1, NUP35, XPO6, LMBRD2, SMC2, PTDSS2, USP6NL, CWF19L1, RRBP1, SLC25A39, EMC3, PRPF19, ACTN1, FEN1, GNL2, CDH2, RPRD1B, LRRK2, WDFY3, DDX27, DENND2B, MVP, RTN3, EIF2S2, TOMM70, ACVR1, FLII, XPO4, UEVLD, GLYR1, RARS2, VAPB, NAE1, UBE2N, RAB28, NUDT12, NF1, RPS3, XPO1, TSEN2, ORAI1, MCCC1, UBAP2L, CAPZA1, SLC12A4, AKT1, FAAH2, TP53RK, INTS4, NPEPL1, HIP1, CARMIL1, DHX30, MON2, SEC61A1, PLAA, URB2, WLS, DNAAF5, CYRIA, WDR59, MIOS, NSUN6, CHSY1, NCAPD3, MRPS12, CNP, NDC1, RAB29, SLC7A6, KRT20, TMEM209, ABCF3, PLXNB2, COPE, DNAJC11, UGT2A3, GMDS, ARVCF, EIF3M, REL, SHC4, PECR, GPX7, ATP1A1, SAMM50, TNPO1, PPFIBP1, UPF2, NPM3, IPO5, PXMP4, MRPL19, CDKAL1, DGCR8, ANKLE2, NEK6, RPL21, DCTN5, MED20, MTX3, DPYSL3, DPY19L1, SMG1, NOC2L, ENDOD1, PRKAR1A, ZDHHC17, ZNF512, TVP23B, DCAF13, SERHL2, COIL, KPNA2, RAB21, GLS, EIF2B2, RABGAP1, IL17REL, HEATR5B, PSMD13, EPRS1, SUOX, IDH3A, RSU1, OGA, EIF3L, ZWILCH, MYO9A, ATM, RAB43, DNAJA3, ABCB6, MED14, DDX6, AIMP1, MAP2K4, TMEM165, VPS13B, MCRS1, DAP3, SLC1A4, EZH2, ZNHIT6, PRDX4, CWC22, ALG2, RFC5, ACAD8, CAVIN2, ITPA, L2HGDH, AKAP13, PARVB, MTX2, ATP1A3, MAP4K4, NEDD4, MVD, SMG8, NDUFA9, GLUD1, LIPT1, SLC9A1, TTI1, KIDINS220, HEATR3, RAE1, TUSC2, CTTN, NME7, LTN1, THBS1, DLD, DNAJB4, BYSL, PSMD11, SEL1L, SKIC3, NUCLEOLIN, CPNE4, DOCK7, PTK2, UBE2M, RICTOR, RCC2, SPTBN1, ATAD3A, SMARCC1, PIGT, PDCD6IP, ARFGEF1, EXOC2, UBAC2, EDC4, CTNNB1, PRKAA1, RHOJ, METTL23, TEX10, TBL2, HELLS, WDR37, SLC9A6, TBC1D7, FASN, C1GALT1, MTPAP, NOC3L, CCN2, PSMC5, POLR3A, INTS12, TMCO1, CLK1, SQSTM1, ASMTL, PFKP, LARS1, NOL9, EIF6, FAF2, MSH6, NPAT, EFR3A, ICMT, WARS1, PLEKHM3, DNAJC16, NUP98, DMAP1, NAA40, GNL3, EIF4G2, HNRNPK, PIGU, DOLPP1, MMGT1, CLASP2, B3GNT9, SMTN, NUBP2, DDX10, UBE2I, GPN3, PLRG1, TRMT2A, PSMA2, MAP2K6, DYNC2H1, MRPL14, SPTLC1, NPC1, CAMK2G, SYTL5, EIF2S1, NAMPT, KTN1, EIF2S3, SLC25A51, INTS3, PDPK1, GAPVD1, EHD3, CORO1C, GCAT, ZNF687, SLC25A16, GLT8D2, DSTYK, MRPS22, HERC2, CEPT1, MDN1, CLN6, RHOT2, CCZ1, HACD3, NUP50, CAD, GOLGA7, PDLIM5, NPR2, TMEM115, RRP8, LRPPRC, RAB6A, NEK7, UGDH, DOP1B, ARHGAP31, SLC25A5, DLAT, LIPA, PLEKHG1, FMNL2, PIGS, CCDC88C, SACM1L, ATP2B1, HTT, MICU1, FASTKD4, DTNA, ECPAS, NSUN2, CDK9, DNM1L, CDS2, RUSC1, YEATS4, FASTKD2, GCN1, TNS1, MLH1, VPS13A, CKAP4, DMXL1, RCL1, PGM2, DNAJB2, ELP3, TRIP13, CHCHD4, SQLE, STARD13, VAPA, ATP5F1C, SLC33A1, SLC35E1, EIF3K, TBC1D8B, AP3B1, PHF21A, POLR1C, BMP1, DHCR24, RPUSD4, NBAS, PSEN2, NR2F2, GNA13, STAT3, GCLM, MYD88, FARP2, VPS33A, TRAPPC4, AP3S1, BAZ1A, AIMP2, MAPRE1, RBM14, MAP2K1, LPGAT1, EMC6, PLEKHM1, HSPB1, RASAL2, AIFM1, SLC25A3, LARP4B, GNAI2, AP2M1, ERLIN1, FBXL18, NUP62, HNRNPU, USO1, FUNDC2, PSPC1, HP1BP3, ACACA, MRPL46, RAP2A, RNF213, TPH1, HDLBP, DDX31, EVI5, DCLK2, RFC2, PTPN23, NPM1, VPS53, KIF20A, EXOC4, CLEC16A, GLT8D1, SIPA1L1, AURKA, SMPD4, DCAF17, RNF185, ACTA1, OSBP, LEMD3, GTPBP4, COL6A2, P4HA3, ARL8B, MRPL21, SBNO1, DYNC1LI2, FCF1, PSMC3, ABCC4, NIPSNAP2, IFI27L2, NONO, ELMO2, VIPAS39, MGST1, SBDS, DDX28, VPS4A, SLC7A5, ZNF639, RNH1, ABCD3, TRABD, ENTPD5, TMED10, DDX19B, TMUB1, EPHA2, EEF1E1, WDR6, AGPAT5, ADCK1, PIKFYVE, NUP153, SLC38A1, RPS12, PUS1, PSME3, INTS11, SNX14, MTMR1, AP1G1, NIPSNAP3A, HSDL2, TARDBP, RAD21, RAB18, RPN1, LUZP1, CCDC47, LIG1, SF3B6, GNAO1, LARP6, PHB1, BCAR1, SCAMP3, VDAC2, MAP4, OTUB1, ESYT3, PPP6C, ARMC1, ARFGEF2, PPEF1, INTS2, GMPPA, SNRPA1, NDE1, RNASEH2B, PSMD2, SMC1A, CEP55, CNDP2, FRMD6, SLC25A1, ATP2C1, AACS, SFPQ, CDC16, THBD, DUSP29, MAD1L1, PRPF6, SHOC2, KPNB1, PGAM5, PSMA6, DNAJC7, FBXO6, SNTB2, CCM2, SLC25A22, SHC1, UFD1, FLNB, REEP3, SMC6, MRPS27, AP3D1, MAP1B, PURB, MRPL16, LYST, HM13, KIF23, FLOT2, USP9X, ERBB2, CASP8, NUDCD2, PCID2, UBE2D2, ANKRD27, PDIA6, SLC15A4, FUBP1, RSL1D1, RAB8A, HNRNPA0, NCAPD2, RAF1, CORO2B, QSOX1, MAP2K2, PPCS, MID1, PGM3, MYEF2, COL6A3, DRG1, MACF1, FOXK2, CAP1, PURG, TMEM164, PNPLA7, RELCH, PSMB5, KCNK13, TRAP1, SCYL2, POLR1F, TIMM50, MRTO4, GPAT4, SNRPB, RPS6KA3, PGRMC1, TAB1, IPO13, PSMG2, SGK3, NAB1, DOP1A, ATAD1, NDUFS1, GRB10, IQGAP2, SEC24D, UPF3B, ATL2, CDK5RAP1, SYNCRIP, ATP2A3, LIMS2, ATP5PO, FAR1, UPF1, ATG4A, PPTC7, AFG2B, GPS1, GNA12, VPS4B, PCCA, ADAMTSL3, POLR2C, HERC1, SLC20A1, RPTOR, FERMT2, ACOT11, GAS2L3, SMC4, BCL7A, GLIPR2, TLCD1, FIG4, PRDX3, VAC14, FRYL, TRMT44, SMARCAD1, SF3B3, CUL4A, FILIP1, CHST6, THNSL1, DOK2, TMEM167B, PTDSS1, ACSL5, GEMIN2, COX6A1, ALDH9A1, PSMB4, AGPAT3, POLR1B, ECI1, SULT1E1, DNAJB11, MARF1, MOB1B, MTHFD1, DDX17
